Gene lists read by software from the paper's tables and supplementary files (Rummagene). Names were converted to human gene symbols, whatever the organism studied; row order is not kept.

Genes (43): ACAD10, ACP6, ADAM10, ADAMTS5, AFMID, AQP11, ARL15, ASPDH, CDKN1A, COQ5, CPD, CTSO, DCXR, DHTKD1, DYNC1LI2, ECHDC2, GALNT7, GALNT9, GYS2, H2AB1, IDO2, MAP2K6, MASTL, MIS18A, MORN2, MRPS21, MYEF2, NIBAN1, NOXRED1, PDGFD, PDGFRA, PLAT, SASH1, SCIN, SHC1, SMC4, TBL1X, TGFBR1, TMEM278, TNFAIP8, TPP2, UPB1, ZKSCAN3
Column: Table_5.xlsx-MEGENA_Modules-TI-Unnamed_6
Caption: gene overlap with curated gene signatures as well as gene ontology (GO) terms ( **Supplementary Table 5**)  Click here for additional data file

Genes (23): ANGPTL4, ASAH1, CAMK2D, CCN2, CXADR, CYP20A1, FAS, ITGA3, KLHDC7A, MYO1B, NLRP6, PDK4, PGD, PLEKHH2, POSTN, RBFOX2, SCARB2, SEC14L1, SEMA4B, SERINC3, TET1, TMEM43, XRN2
Column: Table_5.xlsx-MEGENA_Modules-TI-Unnamed_7
Caption: gene overlap with curated gene signatures as well as gene ontology (GO) terms ( **Supplementary Table 5**)  Click here for additional data file

Genes (35): ADAR, BCAR3, CMTM3, CXCL1, DDX60, DHX58, DPYD, EIF2AK2, FAM171A2, FMO2, GABARAPL1, GBP7, HACD4, HMGN5, IFI35, IFIH1, IFIT1, IFIT3, IRF7, ISG15, MLKL, NDRG2, PARP14, PARP9, PPM1K, RIGI, RTP4, SELENBP1, SHISA4, SLC34A2, SLC35D1, SLITRK1, STAT2, TLR3, ZMYND15
Column: Table_5.xlsx-MEGENA_Modules-TI-Unnamed_8
Caption: gene overlap with curated gene signatures as well as gene ontology (GO) terms ( **Supplementary Table 5**)  Click here for additional data file

Genes (69): ACTB, ADGRE1, ALDH1L1, AQP3, ARHGDIB, B2M, BAMBI, BST2, CAMK1D, CAVIN3, CCL20, CCND2, CD69, CD72, CD74, CFI, CLEC5A, CRTAP, CX3CL1, CXCL10, CXCL9, CXCR6, DNASE1L1, DYNAP, EFEMP2, FAM111A, FCGR1A, FOLH1, GLIPR1, GPM6B, GRAP, GRAP2, HERC6, IFI27, IL2RG, IRAK4, IRS1, KCNJ13, LAPTM4B, LGALS3BP, LGALS9, LSP1, MARCKS, MIA2, MNDA, NAT8, NAV1, NRP1, OAS2, PIK3R1, PMEPA1, PSMB9, PTPRO, PYHIN1, RSAD2, SALL1, SAMHD1, SCIMP, SLFN5, SMIM3, SP100, SRGAP2, TLR9, TSSK1B, UBD, UBE2L6, USP18, XAF1, ZBP1
Column: Table_5.xlsx-MEGENA_Modules-TI-Unnamed_9
Caption: gene overlap with curated gene signatures as well as gene ontology (GO) terms ( **Supplementary Table 5**)  Click here for additional data file

Genes (116): ADGRE5, ADGRG6, ALOX5AP, AOC1, APOBEC1, ARPC2, ARSA, ASF1B, ATP2B4, ATP6V0A4, AXL, C1QA, C1QC, CADM1, CALCRL, CARHSP1, CBL, CCR5, CD83, CDK6, CENPT, CORO1A, CRIP1, CSF1, CSF1R, CSTB, CXCL14, CXCL2, CYBB, CYRIA, DDX52, DKK2, DOCK10, ELF4, ELK3, ESM1, FBLIM1, FCER1G, FKBP10, FPR2, GPAM, GPC3, GSDMD, GUSB, HASPIN, HCLS1, ICAM1, IDH2, IER3, IFITM3, IGSF6, IL10RA, IL36A, IRGM, ITGAM, LAIR1, LGALS1, LIG1, LPCAT2, LPIN1, LRRC25, LRRC32, LYN, MCM3, MEF2C, MEX3B, MGP, MID1, MILR1, MKRN2OS, MMP12, MRC1, NFKB1, NFKBIZ, NRM, NUAK1, NUP210, P2RY6, PF4, PIP4K2A, PLA2G4A, PLEKHO1, PMP22, PPP1R14B, PSMB10, PSMB8, PTRH1, RAB31, RAB32, RAB8B, REEP5, RETREG1, RFLNB, RGS10, S100A13, S100A4, SERPINE2, SHTN1, SLC30A2, SLIT3, SPI1, SRGN, SRPX, STAMBPL1, TAPBPL, TGFB1, TIMP1, TLR1, TLR8, TMEM123, TNFSF13B, VCAM1, VMP1, WDR43, XTBD1, ZC3HAV1
Column: Table_5.xlsx-MEGENA_Modules-TI-Unnamed_10
Caption: gene overlap with curated gene signatures as well as gene ontology (GO) terms ( **Supplementary Table 5**)  Click here for additional data file

Genes (117): AAMP, ABCG1, ABCG2, ACADS, ACADVL, ACOT13, ADGRA1, AGT, ALDH9A1, AMN, ARB2A, ASPA, ATP5MK, BDH2, BPHL, CD302, CDHR2, CFAP69, CFH, CFHR2, CHML, CLTB, CLUH, CLYBL, CRYM, CRYZ, DAB2, DECR2, DERA, DGAT2, DHCR24, DOCK9, EFNA5, ELF3, ENPP2, FABP3, FAM163A, FBXO40, FBXO7, FOLR1, GPM6A, GPNMB, HSD17B10, HYKK, ITGA2, IYD, KIF1A, KLF4, KRT18, KRT19, LGI2, LRRC19, LYPLAL1, MDK, ME1, MGLL, MME, MPV17, MPZL1, MRPL45, MRPS22, MSRA, MTFR1, NBL1, NDUFB6, NDUFC2, NKIRAS1, NME2, OXSM, PANX1, PDPN, PDZD2, PGK1, PIEZO2, PIK3C2G, PIPOX, PRKAA2, PRPS1, PSCA, PSMA4, PTGIR, PTPN14, PTPRD, RAB3D, RGS16, RHOBTB1, RMND5B, RNASEL, RSPO3, SCN7A, SCRN2, SDHC, SERPINA10, SFN, SFXN1, SGK2, SLC22A1, SLC22A23, SLC47A1, SLC51B, SLC5A11, SLC7A9, SLC9A3, SORT1, SPRYD4, ST6GAL1, STOML2, SYDE2, SYPL2, SYTL5, TEFM, TENT5A, THNSL2, TMEM106A, TRABD2B, UQCR10, XPR1
Column: Table_5.xlsx-MEGENA_Modules-TI-Unnamed_11
Caption: gene overlap with curated gene signatures as well as gene ontology (GO) terms ( **Supplementary Table 5**)  Click here for additional data file

Genes (64): ABHD14A, ADAMTS10, ALDH2, ALS2, ATP5F1A, ATP5F1B, ATP6V1E1, ATP6V1H, ATPAF1, B3GALNT1, BID, BPNT1, CHCHD3, CMPK1, COX7A2, CRLS1, CYC1, CYCS, ECSIT, ESD, ETFA, FAH, FASTKD2, GALM, GDE1, GHITM, GLYCTK, GRHPR, H4C9, LRCH1, MCRIP2, MFSD1, MMAA, MRPL22, MRPL46, NANP, NDUFA8, NDUFA9, NDUFAF5, NDUFS4, NQO2, NSDHL, NUDT16L1, PEPD, PGAP6, PLSCR2, PNKD, REPS2, RHOT2, RTN4IP1, SAMM50, SDHAF4, SEC31A, SIGIRR, SLC25A39, SLC31A1, SLC46A1, SLC67A1, TBC1D22B, TBC1D8, TM2D3, UQCRC1, YARS2, YIF1A
Column: Table_5.xlsx-MEGENA_Modules-TI-Unnamed_12
Caption: gene overlap with curated gene signatures as well as gene ontology (GO) terms ( **Supplementary Table 5**)  Click here for additional data file

Genes (37): AGTRAP, BSG, C1QTNF12, CD164L2, CYB561D2, DUSP9, EEFSEC, ETFB, ETV1, ETV5, FECH, FUCA1, GNPTG, HSD11B2, IFT20, IL22RA1, KHDRBS3, LAMTOR2, MICOS10, MND1, MRPL17, MRPL24, NDUFA2, NDUFV1, NME3, NUDT4, OMA1, PSMG1, RIDA, SAR1B, SMDT1, SNAPC5, SNX27, TIMMDC1, TMEM147, TMEM52B, TOMM7
Column: Table_5.xlsx-MEGENA_Modules-TI-Unnamed_13
Caption: gene overlap with curated gene signatures as well as gene ontology (GO) terms ( **Supplementary Table 5**)  Click here for additional data file

Genes (23): ACADM, CCDC47, CGNL1, DNAJC13, EXOC6, GFM1, GPC4, HSPH1, ITGB6, ITGB8, KLF5, MAML3, NT5C1A, NUS1, P4HA1, PDE1B, RBM11, SLC16A10, SLC16A13, SLC8B1, TEK, TYW3, VWA8
Column: Table_5.xlsx-MEGENA_Modules-TI-Unnamed_14
Caption: gene overlap with curated gene signatures as well as gene ontology (GO) terms ( **Supplementary Table 5**)  Click here for additional data file

Genes (50): ABHD14B, ABHD17C, ACER3, ACSS1, ADGRF1, AHSA1, AP1B1, ARHGAP42, ARHGEF39, CAVIN1, CCDC3, CCL17, CD300LF, CHCHD1, COXFA4, CYB5A, CYB5B, ECHS1, GCHFR, GLOD5, GPR173, HHIPL1, IGFBP2, LPL, MIPEP, MKKS, MPC1, MPST, MR1, MTIF3, NDUFAF4, NDUFB4, NDUFC1, NDUFV2, NFS1, NIT2, NUBPL, OCIAD1, OXCT1, PCDHB8, PEX19, PYURF, RPRM, RUFY3, SLC16A7, SPHK1, SUOX, TBX2, TMEM143, WNK1
Column: Table_5.xlsx-MEGENA_Modules-TI-Unnamed_15
Caption: gene overlap with curated gene signatures as well as gene ontology (GO) terms ( **Supplementary Table 5**)  Click here for additional data file

Genes (29): AKR1D1, ARVCF, BMP1, CCDC107, CKS2, CNNM4, ENTPD8, ESYT2, FTCD, FXN, HEMK1, HIVEP2, LZTS3, MGAT3, MOB3B, NAT8, NHS, NME4, PGAP3, PPOX, PRIMA1, RBPMS, SLC2A12, TECR, TTC36, TYSND1, VWCE, XKR7, ZMYND10
Column: Table_5.xlsx-MEGENA_Modules-TI-Unnamed_16
Caption: gene overlap with curated gene signatures as well as gene ontology (GO) terms ( **Supplementary Table 5**)  Click here for additional data file

Genes (114): ABCD4, ACSL5, ACTA2, ACTN1, ADAMTS1, ADAMTS2, ADSS1, AGFG1, AIDA, ANO6, ANXA2, ANXA5, ANXA6, ARRB1, ASNS, ATP11A, C1QTNF9, CABLES1, CALM1, CAPNS1, CASP8, CAV1, CCDC86, CCN1, CD248, CEP170, CYP1B1, DCLK3, DDIT3, DEFB1, DLL4, DNAJB9, DUSP5, DYSF, EHD2, EMP1, ENG, EXT1, FAM13B, FAT1, FGA, FGF9, FLNA, GBP2, GBP3, GNAI2, GNB1, GOLT1B, GPX8, HACL1, HEG1, HEY1, HPD, HSBP1L1, HSPG2, IL17RB, ITGA5, ITM2C, KCNH5, LAMB1, LAYN, LEPROT, LIMCH1, LOXL2, MCAM, MFAP3, MYADM, MYH9, MYL9, NCS1, NES, NKAIN1, NKX3-1, NRG1, OSBPL3, OXLD1, P2RX1, PAPPA, PARD6G, PERM1, PIK3R3, PLIN2, PRRX1, PTPN9, PXMP2, RAP2A, RBM4, REPIN1, RGCC, RRAS, SEMA5A, SERPINE1, SLC25A35, SLC39A6, SLCO3A1, SQLE, TAGLN, TAGLN2, TAX1BP3, TMEM252, TMSB10, TPM1, TPM2, TRIM47, TSPAN6, TUBA1A, TUBA1B, TUBB, UCK2, UCP2, VAMP1, VEGFD, WDR1, YWHAH
Column: Table_5.xlsx-MEGENA_Modules-TI-Unnamed_17
Caption: gene overlap with curated gene signatures as well as gene ontology (GO) terms ( **Supplementary Table 5**)  Click here for additional data file

Genes (126): ACBD4, AGMO, AKR1B10, ALAD, ALKBH7, APLN, APOOL, ARL6IP1, ASB9, ATP5F1D, ATP5ME, ATP5PD, BLOC1S1, C1QTNF7, CASR, CCDC122, CCS, CHCHD2, CISD1, COA6, COASY, COL18A1, CPEB1, CRLF3, CS, DDT, DEFB129, EAF2, EBP, ECHDC3, EGLN3, EMX1, ETFRF1, FAHD1, FAM217A, FLACC1, FMO4, FRRS1, FUS, GCAT, GPATCH8, GPX1, GRTP1, GUCA2B, HAX1, HINT2, HLF, HMGCL, HNF1A, IAH1, KCNJ5, KLF12, KYAT3, MAGI2, MAPT, MARK1, MCCC2, MEIS1, MRPL13, MRPL28, MRPL4, MRPL47, MRPL48, MRPL58, MRPS28, NAA38, NAP1L5, NDUFA1, NDUFA10, NDUFA13, NDUFA5, NDUFAF3, NDUFB9, NDUFS8, NECTIN3, NIPSNAP1, NME5, NMRK1, NPRL2, PAM16, PCLO, PDXK, PIM3, PITRM1, PLA2G5, POLDIP2, PON3, PPA2, PSMD3, QDPR, RP2, RSPH9, SDHB, SEC62, SERPINB9, SIAE, SIPA1L1, SLC13A2, SLC35F3, SLC3A1, SLC44A4, SMIM22, SNX6, SOD1, SOD2, SRD5A2, STXBP4, SURF1, SYT17, TCEA3, THPO, TINAG, TMEM174, TMEM53, TMEM72, TPRKB, TRIM7, TRMT2B, TTC7B, TTR, TXNDC17, UBE2U, UQCRB, UQCRH, VDR, WDR18
Column: Table_5.xlsx-MEGENA_Modules-TI-Unnamed_18
Caption: gene overlap with curated gene signatures as well as gene ontology (GO) terms ( **Supplementary Table 5**)  Click here for additional data file

Genes (21): AGK, ARL8B, CCNH, CD163, CDK10, CFDP1, DHRS7, FUOM, GJB3, GPR141, GTF2H3, IL10RB, MAN2B2, MED28, MOSMO, PSMC5, SREK1, TIMM17A, TMEM238, TRAPPC4, TREM1
Column: Table_5.xlsx-MEGENA_Modules-TI-Unnamed_19
Caption: gene overlap with curated gene signatures as well as gene ontology (GO) terms ( **Supplementary Table 5**)  Click here for additional data file

Genes (34): AMDHD2, CIB1, CNPY2, COA3, COPS6, DYNC2LI1, EEF1AKMT1, ERGIC3, FAM149A, FOXC1, FZD8, GGA2, GLMP, GSTT1, MIX23, MRPL2, NME1, PCP4, POMP, RCE1, RENBP, REXO2, RPP14, SEC23B, SNX16, SOSTDC1, TGM2, TIMCC, TIMM13, TMEM126A, TMEM14C, TSTD1, UCHL3, WDR83OS
Column: Table_5.xlsx-MEGENA_Modules-TI-Unnamed_20
Caption: gene overlap with curated gene signatures as well as gene ontology (GO) terms ( **Supplementary Table 5**)  Click here for additional data file

Genes (91): ALG3, ALG8, APBB3, APLF, AQP2, ATP5F1E, ATP5MC1, ATPSCKMT, BCS1L, BTG2, CCDC90B, CHID1, CMC2, COX5A, COX6B1, COX7A1, CRYGA, CYBA, DAD1, DNAJC15, FAM117B, FCGR2B, FKBP5, FOXO3, GIPC1, GLO1, GNG11, GRPEL1, HACD2, HS6ST1, HSPE1, HYAL2, KDELR2, KLF13, MAP3K6, MCEE, METTL23, MKNK2, MRPL10, MRPL21, MRPL34, MRPL38, MRPL55, MSRB2, NDUFA11, NFIA, NINJ1, NQO1, OCLN, PARP4, PER1, PGAM2, PHLDA1, PRDX4, PRKAA1, PSMG2, PSTK, PTBP2, RAD23A, RNF133, ROGDI, SCLY, SCN3A, SF3B6, SFRP1, SGTB, SLC10A6, SMPD1, SNRNP70, SPOPL, ST3GAL3, STAP1, SUCO, TBXAS1, TLR6, TMA7, TMEM138, TMEM175, TMEM179B, TMEM242, TNFSF15, TOMM5, TSC22D3, TUFM, UQCRQ, USP54, ZBTB16, ZC4H2, ZDHHC20, ZNHIT1, ZSCAN25
Column: Table_5.xlsx-MEGENA_Modules-TI-Unnamed_21
Caption: gene overlap with curated gene signatures as well as gene ontology (GO) terms ( **Supplementary Table 5**)  Click here for additional data file

Genes (83): ADRB1, ANAPC13, AP1S3, APIP, ARRDC3, B3GALT5, CCDC120, CMTM8, COMMD4, COPS9, COX14, COX17, CPEB2, CPTP, CUTA, DDRGK1, DGKG, DPH6, ELOB, EMC9, ENOX2, FBXO11, FKBP11, FRS2, GATC, HNF4G, HSCB, HSD17B11, HSD17B8, ID2, IFT27, IRAK1BP1, LAMTOR4, LCE3A, LYRM2, MCTS2, MED10, MIEN1, MOCS3, MRPL11, MRPL16, MRPL36, MRPS15, MRPS16, MSH6, NDUFAF2, NDUFB7, NDUFS6, NEK4, NHLRC1, PGM2L1, PHLDA2, POLR2F, RNF32, RPL31, RWDD4, SELENOM, SERF2, SH2D4B, SIVA1, SLC17A4, SLC35F1, SLC39A10, SMIM11, SNRNP27, SNRPF, SPCS1, SUCNR1, SVOPL, TBCA, TGM1, TK1, TMEM141, TMEM208, TMEM220, TMEM237, TOP1MT, TRAPPC2L, TSPYL1, TTC32, UQCC3, VSIG2, ZMAT5
Column: Table_5.xlsx-MEGENA_Modules-TI-Unnamed_22
Caption: gene overlap with curated gene signatures as well as gene ontology (GO) terms ( **Supplementary Table 5**)  Click here for additional data file

Genes (32): ACTR1A, ANKRD53, BZW1, CDKN1B, CERT1, CHD2, CREBRF, DNAAF4, DTX3, DYNLL1, EFCAB8, EML5, EPS8L2, ERBB3, FCHO2, FNBP1L, GCLC, HBP1, IP6K2, KLHL24, PALLD, PCDHB10, PLCG2, PPP1R11, RASSF6, RCAN1, RGL3, RMND5A, SEC22A, STAG2, TMEM88, ZBTB44
Column: Table_5.xlsx-MEGENA_Modules-TI-Unnamed_23
Caption: gene overlap with curated gene signatures as well as gene ontology (GO) terms ( **Supplementary Table 5**)  Click here for additional data file

Genes (23): ADK, AGAP2, AIM2, CCL28, CDH6, CNRIP1, FOXC2, INPP5D, IRF4, LTBP2, LYNX1, LYST, MYO5A, NCAM1, P2RY13, PTGDS, RNF150, SAMD9L, SCUBE1, SLC4A11, SLCO4C1, SPINK8, TFB2M
Column: Table_5.xlsx-MEGENA_Modules-TI-Unnamed_24
Caption: gene overlap with curated gene signatures as well as gene ontology (GO) terms ( **Supplementary Table 5**)  Click here for additional data file

Genes (49): ARHGAP25, ATF3, C2, C3, C5AR1, CALB1, CASP4, CD44, CD86, CLEC6A, EFHD2, FAM234A, FERMT3, FLI1, FMOD, FRG1, GALNT12, GALNT18, HBEGF, ICOS, JCHAIN, LHFPL6, LPXN, LRRC26, MDFIC, MVD, NEURL3, NIPSNAP2, NLRC5, PARP12, PINX1, PLAC8, PPM1J, RAB3IP, RRAD, RUNX1, S1PR2, SIAH3, SLA, SLC25A12, SLC8A1, STAB1, TAP1, TMEM150B, TMPRSS12, TNFAIP3, TOR3A, XBP1, ZWINT
Column: Table_5.xlsx-MEGENA_Modules-TI-Unnamed_25
Caption: gene overlap with curated gene signatures as well as gene ontology (GO) terms ( **Supplementary Table 5**)  Click here for additional data file

Genes (58): APBB1IP, ARHGAP4, BTK, C3AR1, CCL7, CCR2, CD4, CIITA, CTSS, CYSLTR1, CYTH4, DOCK2, ELMO1, ELMOD3, FOXS1, FYB1, GAL3ST1, GLDC, GMFG, HCK, IKZF1, IL1RN, IL27RA, ITGAX, KLHL33, KLRD1, KPNA6, LAT, LCAT, LILRA5, LY9, LYL1, MFAP4, MPEG1, MS4A14, MS4A7, NCF4, OTULINL, PLA2G15, PLXNC1, PRKCB, PRODH, PTAFR, PTPRC, PTPRE, RASAL3, RASSF4, REL, RIPK3, SIGLEC1, SKAP2, SLAMF6, SLC15A3, SLC9A9, TESPA1, THEMIS2, TYROBP, UNC93B1
Column: Table_5.xlsx-MEGENA_Modules-TI-Unnamed_26
Caption: gene overlap with curated gene signatures as well as gene ontology (GO) terms ( **Supplementary Table 5**)  Click here for additional data file

Genes (36): APOE, ATP8B4, CCL2, CCL8, CD300LD, CD8B, CLEC4E, COX6B2, CSF3R, FGR, FPR1, GIMAP5, GLTP, GNA15, GNGT2, HCST, HP, IL1B, IRF5, ITGB2, LILRA6, NR1D1, OLR1, PILRA, PLEK, PLTP, PPARG, SELPLG, SLC5A10, SLITRK6, SPRR2B, TIPE2, TNF, TREML4, UPK1B, ZC3H12D
Column: Table_5.xlsx-MEGENA_Modules-TI-Unnamed_27
Caption: gene overlap with curated gene signatures as well as gene ontology (GO) terms ( **Supplementary Table 5**)  Click here for additional data file

Genes (55): ACADSB, ADAM23, ADAM8, ADAMTS16, ADCY7, ADGRF5, ADGRG5, ARRB2, BAZ1A, CASP1, CCR1, CCR4, CD2, CD53, CD68, CD84, CFB, CFP, CSF2RB, CTSC, CTSE, CYRIB, DENND3, DOCK11, DOK3, EDARADD, ETV6, FES, FXYD5, GLP1R, GPR65, ITGA4, LACC1, LAT2, MAFB, MAP7, MFAP5, MYD88, NCF2, NCKAP1L, NFAM1, PLEKHO2, PLXND1, PTGER4, SLC11A1, SP140, STING1, SYK, TM6SF1, TMSB4X, TNFRSF1A, TNFRSF1B, TNFRSF4, TRPV2, VSIR
Column: Table_5.xlsx-MEGENA_Modules-TI-Unnamed_28
Caption: gene overlap with curated gene signatures as well as gene ontology (GO) terms ( **Supplementary Table 5**)  Click here for additional data file

Genes (66): ACOD1, AIF1, ARHGAP30, BCL6, BCL6B, C4B, CALHM6, CCL5, CCR7, CD180, CD300E, CD3D, CD48, CD52, CDK4, CHST2, CLEC12A, CLEC2D, CMTM7, CNNM1, CTSB, CTSW, CX3CR1, CYP24A1, DDX21, E2F3, ERH, EVI2A, FABP1, FGG, FUT4, GAPT, GUCA2A, IFI44, IFITM2, IFNAR2, IMPDH2, IRF8, LCP1, LST1, LUM, MYO1G, NAAA, NKG7, NUCKS1, OLFM1, OSTC, PDGFB, PIK3AP1, PRMT6, PSME2, PTPN6, RAB3GAP1, RAC2, RND1, SGMS2, SLAMF9, SLC5A3, SLC61A1, SNAI2, SPN, SSR2, TIFAB, TMED10, TP53, TTLL12
Column: Table_5.xlsx-MEGENA_Modules-TI-Unnamed_29
Caption: gene overlap with curated gene signatures as well as gene ontology (GO) terms ( **Supplementary Table 5**)  Click here for additional data file

Genes (74): ACOX2, ACSL4, ADAMTS6, AGPS, APELA, ARHGAP11A, ATP11C, AZIN1, BCKDHB, CAV2, CD151, COG3, CTNNA1, DUSP15, EGFL6, EPHX3, ERBIN, FAM107A, FAM135A, FBXL16, FCAMR, FITM2, FZD4, GLS, H6PD, ITGAV, KIF2A, LIX1, LNPEP, LRRCC1, MIA, MOGAT2, MSMP, MYH11, NBEA, NR0B2, NUCLEOLIN, NUP58, PCDHB14, PDCL3, PEX6, PHYHIP, PLK3, PPARGC1B, PPFIBP1, PPP1R1A, PTGER3, PTP4A1, PUS10, RAD50, RDH5, RNF217, ROCK2, SDCBP, SLC12A1, SLC12A2, SLC1A4, SLC20A1, SLC25A30, SLC38A2, SSH3, TEX30, TFCP2, TOP2B, TOP3B, TSPAN12, TUBB2A, UROC1, UROS, USP14, USP6NL, YPEL2, ZBTB10, ZBTB9
Column: Table_5.xlsx-MEGENA_Modules-TI-Unnamed_30
Caption: gene overlap with curated gene signatures as well as gene ontology (GO) terms ( **Supplementary Table 5**)  Click here for additional data file

Genes (118): ACOT9, ACSM5, ANXA1, APOLD1, ARID5B, ATP6V1C2, B3GALT1, BCAT2, BSPRY, C1QTNF3, C7, CACNB3, CALML3, CD24, CDH3, CHRNB1, CLIC1, CNDP1, CPE, CPNE4, CRLF1, CTSD, DNPH1, DUSP7, DUSP8, DYNC1I2, EGF, ELF1, EPHA2, EXTL3, F8, FOLR2, FRY, GMDS, GOLM1, GPR39, GPX6, GRN, HDDC3, HDHD3, HMOX1, HOXA11, HPGDS, IL34, IMPA1, KIRREL1, KLF6, KLHL3, KRT8, LHX1, LOXL3, LRRC52, LRRFIP2, LYPLA1, MAB21L3, MAMLD1, MAOB, MAP1B, MAP4, MCUB, MITD1, MPP4, MYC, MYOF, NLRP3, NMI, NRAS, NUPR1, OGFRL1, OLFML2B, PARP8, PDGFA, PDK2, PFN3, PI15, PIEZO1, PLP2, PRIM2, PRRG4, PVALB, PVR, RAD1, RASSF2, RGS2, RHOJ, RTN4, SEMA7A, SH3BGRL3, SIRT3, SLC25A24, SLC43A2, SLC66A3, SLC6A9, SLC7A5, SLC7A6, SMPDL3B, SNRPN, SNX29, SRD5A1, SRGAP1, SYN3, SYTL2, TBC1D13, TEAD1, TES, TGFB1I1, THRB, TMEM144, TMEM165, TPCN2, TRAM2, TSPAN17, TTBK2, TVP23B, TXNRD3, UBTD2, YBX2, ZDHHC14
Column: Table_5.xlsx-MEGENA_Modules-TI-Unnamed_31
Caption: gene overlap with curated gene signatures as well as gene ontology (GO) terms ( **Supplementary Table 5**)  Click here for additional data file

Genes (27): ACSM3, CD14, CDKL1, CERS5, CISH, CP, CTPS1, DPYS, EHD4, FAM81A, IL33, IQGAP1, JUN, KCNC4, LIMS1, LRRC14B, LY6E, MOB1A, MSR1, RAP1B, S100A11, SLC2A4, SLC60A1, TAPBP, TLR2, TMEM47, TNS3
Column: Table_5.xlsx-MEGENA_Modules-TI-Unnamed_32
Caption: gene overlap with curated gene signatures as well as gene ontology (GO) terms ( **Supplementary Table 5**)  Click here for additional data file

Genes (29): ABCA9, ANGPT2, ARPC5, BNIP2, CACNA2D1, DIAPH2, DPYSL2, EEF1AKMT3, F2R, FITM1, FKBP7, FNDC3B, GCGR, HEBP1, ITPR2, ITPRIPL2, LIX1L, MAGIX, NOTUM, PPP3CC, PRKX, RAPH1, S1PR3, SAV1, SFXN4, SLC44A2, SLC4A1, TMOD3, WHRN
Column: Table_5.xlsx-MEGENA_Modules-TI-Unnamed_33
Caption: gene overlap with curated gene signatures as well as gene ontology (GO) terms ( **Supplementary Table 5**)  Click here for additional data file

Genes (23): AGRN, AHCY, ALPK1, B4GALNT1, BEND7, CTH, DAPP1, DPYSL3, DSEL, EIF4E3, FRK, GGACT, IFIT2, IL15, IL7R, LY6S, NEU1, PCK1, PHYHIPL, PLPPR1, RILPL2, SLC19A3, SLC22A15
Column: Table_5.xlsx-MEGENA_Modules-TI-Unnamed_34
Caption: gene overlap with curated gene signatures as well as gene ontology (GO) terms ( **Supplementary Table 5**)  Click here for additional data file

Genes (37): ABCA1, AKT3, ANXA3, BOC, CACNB4, CD2AP, CD47, CHCHD5, CPNE8, CREB5, DDAH2, FAT4, IFNGR1, KLF7, KRAS, KYAT1, LITAF, MAP4K4, NELL2, PDZK1IP1, PFKM, PROS1, PTPN1, RGS5, SLC11A2, SMURF1, SOAT1, ST3GAL1, STIM2, TFEC, TIMP2, TLR7, TMEM25, TTC39B, UGCG, VAT1, ZC2HC1A
Column: Table_5.xlsx-MEGENA_Modules-TI-Unnamed_35
Caption: gene overlap with curated gene signatures as well as gene ontology (GO) terms ( **Supplementary Table 5**)  Click here for additional data file

Genes (31): ABCA4, ADAMTSL2, ANO10, ATP1B3, B4GALT1, CFTR, CREB3, CSRP1, CYB5R3, CYFIP2, EIF6, FAM171B, FRS3, GDF15, GREM1, HSPB1, IGSF5, INMT, ITGB1, LARGE1, MSN, NDN, NPR2, PDE4C, RHOB, RHOC, RHOD, SPP1, STOM, TMIGD1, TNFRSF12A
Column: Table_5.xlsx-MEGENA_Modules-TI-Unnamed_36
Caption: gene overlap with curated gene signatures as well as gene ontology (GO) terms ( **Supplementary Table 5**)  Click here for additional data file

Genes (98): ABCC3, ACOT6, ACSS3, ADSL, AFG1L, AIFM1, AP5M1, ARHGAP24, ARHGAP31, ASB13, BAIAP2L2, BSND, C6, CACNA1D, CACYBP, CASP12, CAV3, CCL19, CCSER2, CDX1, CHD3, CLRN3, COPS8, CTXN3, DMXL1, ECHDC1, ENPEP, ENTPD5, ERC2, EVC, GADD45B, GALNT14, GATA6, HADHA, HHATL, HIBCH, HMGCS1, HOXB8, HSPA8, IFT43, IL18R1, ITK, KCNK1, KCTD21, KDM1B, KDM7A, KIDINS220, KIT, LAMA3, LDHB, LIPA, LRPPRC, LRRC3, MAGT1, MAML2, MAPK13, MDH2, MFSD6, MGAT5, MLEC, MRPL50, MRPS7, MUC20, MYO15B, NDUFS1, NIPAL1, NSG1, NUDT7, NUFIP1, OGDH, OPHN1, ORMDL2, PLAG1, PLS1, PRDX3, PTCD2, RHBDF2, RNF152, RNF186, SDHA, SDHD, SEMA3B, SFXN3, SH3PXD2B, SLC25A11, SLC5A12, SLC6A18, SOX9, ST3GAL5, ST8SIA1, SULF1, TBC1D9, TCIRG1, TMEM140, UFM1, USP27X, VDAC3, WDFY3
Column: Table_5.xlsx-MEGENA_Modules-TI-Unnamed_37
Caption: gene overlap with curated gene signatures as well as gene ontology (GO) terms ( **Supplementary Table 5**)  Click here for additional data file

Genes (31): AP1M2, BIRC5, CCNB2, CD34, CDC20, CDK1, CDKN3, DEPDC1, ECT2, H3C6, KCNMB1, KIF11, KNSTRN, MAD2L1, MKI67, NCAPH, NUSAP1, PBK, PLK1, PODXL, PRC1, PRR11, RBL1, RRM2, SMC2, STMN1, TACC3, TOP2A, TPX2, UBE2C, ZBTB3
Column: Table_5.xlsx-MEGENA_Modules-TI-Unnamed_38
Caption: gene overlap with curated gene signatures as well as gene ontology (GO) terms ( **Supplementary Table 5**)  Click here for additional data file

Genes (40): ABRAXAS1, ANTXR1, BGN, CALD1, CPXM1, CXCL16, DCN, DDR2, EDNRA, EEIG2, FAM13A, FHL2, GUCY1B1, IFNGR2, IGSF10, IL6ST, KCNK6, LAMA2, LBH, LRP1, LXN, MAN1C1, MMP2, MOB3A, MXRA8, NEK6, NEXN, NRP2, P3H4, PDGFRB, PDLIM1, PLXNA1, PRELID2, RBMS3, RNF122, S100A6, SERPING1, THBS2, TSHZ2, ZEB2
Column: Table_5.xlsx-MEGENA_Modules-TI-Unnamed_39
Caption: gene overlap with curated gene signatures as well as gene ontology (GO) terms ( **Supplementary Table 5**)  Click here for additional data file

Genes (89): ADAM19, ADORA2B, ANKRD1, ASCC3, ATXN1L, BNIP3, CCRL2, CD93, CDC42EP3, CDH11, CDKL2, CEP192, CFL1, CKLF, CKS1B, CNN2, COL15A1, COL1A1, COL1A2, COL3A1, COL8A1, CPNE2, CRYAB, DCLK1, DES, DSE, ECSCR, EMILIN1, EMP3, ENDOU, ESRRB, ETS1, FBN1, FN1, FNIP2, FREM1, FSTL1, GBP4, GLUL, GOT1, GRB7, GSTO2, GUCY1A2, HEYL, HSD11B1, IER5L, IL1R1, INSIG1, IRF9, ISLR, KLF10, KLF15, LIN52, LOXL1, MCM4, MCM5, MORN4, MRC2, NCEH1, NGEF, NID1, NOP58, PEAK1, PEMT, PPARGC1A, PPIL6, PSD3, PTPN23, PXDN, RAB27A, RABL3, RBBP8, RCN3, RNF213, SEMA3D, SH3D19, SPARC, SRPX2, STAT1, TDRD3, THBS1, TNC, TOX3, TWF1, UTP4, VCL, VIM, WNK4, ZKSCAN7
Column: Table_5.xlsx-MEGENA_Modules-TI-Unnamed_40
Caption: gene overlap with curated gene signatures as well as gene ontology (GO) terms ( **Supplementary Table 5**)  Click here for additional data file

Genes (28): ALDH1A2, ANLN, ASB15, ATP12A, B4GALT5, CCNB1IP1, CMPK2, EFHD1, EMCN, ERAP1, FIGN, FRZB, GBA1, H2AX, HGF, ITGA9, LRRC8C, MCM2, MCM6, NAT14, PLOD2, PSMG4, SPRR1A, SUGT1, SVEP1, SYN2, TRPM6, VGLL3
Column: Table_5.xlsx-MEGENA_Modules-TI-Unnamed_41
Caption: gene overlap with curated gene signatures as well as gene ontology (GO) terms ( **Supplementary Table 5**)  Click here for additional data file

Genes (14): COL14A1, FBLN5, FGFBP1, GDF10, HPGD, HUNK, ITGA8, ITIH5, KCNS1, NID2, NT5DC2, SERPINH1, SLC35G2, SLC40A1
Column: Table_5.xlsx-MEGENA_Modules-TI-Unnamed_42
Caption: gene overlap with curated gene signatures as well as gene ontology (GO) terms ( **Supplementary Table 5**)  Click here for additional data file

Genes (23): ANKRD13C, APMAP, ATP6V1A, DOP1B, ETFDH, FBXO22, FUT8, GK, GRAMD1A, HOXC8, HSD17B4, ITPR1, MEX3A, NXT2, OPA1, SLC16A14, SLC22A5, ST13, TANC2, TESK2, TMEM229A, TNFSF10, VDAC1
Column: Table_5.xlsx-MEGENA_Modules-TI-Unnamed_43
Caption: gene overlap with curated gene signatures as well as gene ontology (GO) terms ( **Supplementary Table 5**)  Click here for additional data file

Genes (51): AGL, AGPAT4, ALCAM, ARRDC4, ART4, AVPR1A, BIRC3, BOK, CD55, CENPC, CHST1, CLDN6, CPED1, CXCL13, CYGB, EPB41L2, FMNL2, FXYD1, GDPD3, GSTA3, HAUS4, HIP1, IRAK3, ISG20L2, IZUMO4, LBP, LONP1, LRRC66, MAP3K8, MEF2A, MMP14, MTSS1, NFATC1, OSMR, P2RX7, P2RY12, PECAM1, PLEKHG1, PLK2, PON2, RASA3, SEMA4C, SERPINF1, SLC36A4, SLC7A1, SOX18, SPARCL1, SPON1, STAT3, SWAP70, TNFRSF10B
Column: Table_5.xlsx-MEGENA_Modules-TI-Unnamed_44
Caption: gene overlap with curated gene signatures as well as gene ontology (GO) terms ( **Supplementary Table 5**)  Click here for additional data file

Genes (23): CD226, CD3E, CD3G, CD5, CD96, CLEC9A, DENND1C, FBLN1, FGL2, FLT3LG, HEXA, IGF1, IL2RB, LIMS2, LONRF3, MCEMP1, PLCB2, RNASE6, SELL, SLAMF7, TNS1, TSPAN32, WDFY4
Column: Table_5.xlsx-MEGENA_Modules-TI-Unnamed_45
Caption: gene overlap with curated gene signatures as well as gene ontology (GO) terms ( **Supplementary Table 5**)  Click here for additional data file

Genes (87): ABCD3, ADSS2, APOC3, ATE1, ATL3, ATP11B, ATP13A3, BCL2L1, BMPR1A, BTAF1, CALU, CAND2, CAPZA1, CAPZA2, CCNYL1, CHMP5, CLDN19, CLEC14A, COMMD5, CPM, DDB1, DDX10, DDX28, DDX3X, DEPDC1B, DHX9, DUSP23, EIF2S1, EXOC5, FCRL5, FRMD4B, GNAI3, HIF1AN, HSDL2, IL36G, INSM1, IPO7, IWS1, KCNJ16, LCE3B, LGALSL, LMO1, LYPD5, MAP3K5, MAT2A, MATR3, MPP1, NAMPT, NCKAP1, NFIL3, NUDT2, ORAI3, PACRG, PLEKHA1, PNN, PPP1CB, PPP1R3D, PSAT1, RAB21, RAD21, RASA1, RBM45, REST, RHOA, S100A8, S100A9, SAMD12, SGK1, SIRT5, SLC19A1, SLC30A5, SLC46A3, SMARCAD1, SRSF5, STK38L, STRN3, SWSAP1, TARM1, TMEM106B, TMEM41A, TMF1, TNFRSF21, TRIM68, TXNRD1, USP24, USP47, YPEL3
Column: Table_5.xlsx-MEGENA_Modules-TI-Unnamed_46
Caption: gene overlap with curated gene signatures as well as gene ontology (GO) terms ( **Supplementary Table 5**)  Click here for additional data file

Genes (16): BRF2, COL4A2, DEFB123, EPO, FGFBP3, HSPB3, ICAM4, KRTAP11-1, NARS1, PIGR, RARRES2, RRM1, TMEM184C, UBXN4, WDR5B, ZDHHC13
Column: Table_5.xlsx-MEGENA_Modules-TI-Unnamed_47
Caption: gene overlap with curated gene signatures as well as gene ontology (GO) terms ( **Supplementary Table 5**)  Click here for additional data file

Paper: PMC10016352 (part 3 of 3)
